Paper: PMC9814590
Gene lists read by software from the paper's tables and supplementary files (Rummagene). Names were converted to human gene symbols, whatever the organism studied; row order is not kept.

Column: 42004_2022_Article_724.nxml--No
Caption: With the **1**  Solubility-related parameters of C1–C12RaC1cC2C3C4C5C6C7C8C9C10C11C12
Genes (8): C12orf57, C2, C3, C4A, C5, C6, C7, C9
